Source: Rummagene, which extracts columns of genes from supplementary tables. Genes are given as human symbols even where the study used another organism, and not in the table's order.

Genes (5): SERPINA1, GLYAT, GUCY2C, QPCT, GLS
Column: 13098_2025_1861_MOESM3_ESM.docx-4-Haplotype

Paper: PMC12269108
